Gene lists read by software from the paper's tables and supplementary files (Rummagene). Names were converted to human gene symbols, whatever the organism studied; row order is not kept.

Genes (19): IL6 MYH9 NDRG1 GJA1 UBE2L3 LAMA3 ITGA6 IGF1R LAMC2 FLNB CEBPG HMOX1 IL1R2 GSK3B BLMH TGFB1 AHNAK2 SLC1A1 MYL9
Column: Table_2.docx-0-Assay_Gene
Caption: to the focal adhesion functional pathway. Figure 3A showed examples of the results, and **Supplementary Table S2**  Click here for additional data file

Genes (19): LAMC2 MYL9 MYH9 CEBPG GSK3B LAMA3 SLC48A1 NDRG1 IL1R2 IGF1R GJA1 B3GALNT1 SLC1A1 HMGN4 FNDC3A HMOX1 BLMH AHNAK2 UBE2L3
Column: Table_1.docx-0-Unnamed_0
Caption: 21 genes differentially expressed in both phenotypes of the three HNC cell lines ( **Supplementary Table S1**)  Click here for additional data file

Genes (20): LAMC2 GJA1 UBE2L3 GSK3B TGFB1 GAPDH MYL9 BLMH SLC1A1 CEBPG IL1R2 AHNAK2 MYH9 ITGA6 IL6 NDRG1 FLNB IGF1R HMOX1 LAMA3
Column: Table_3.docx-0-Gene
Caption: of 20 genes were examined. The primers used in this study were listed in **Supplementary Table S3**  Click here for additional data file

Paper: PMC8299304
